Paper: PMC9501607
Source: Rummagene, which extracts columns of genes from supplementary tables. Genes are given as human symbols even where the study used another organism, and not in the table's order.

Column: vaccines-10-01436.nxml--Gene_Defects
Caption: defect damaging the immune function. The genetic defects causing primary HLH are listed in **Table 4**  Genetic defects associated with primary HLHF-HLH type 2UNC13DSTX11STXBP2Griscelli syndrome type 2LYSTAP3B1X-linked lymphoproliferativedisorder type 1 (XLP-1)BIRC4ITKCD27MAGT1
Genes (8): STXBP2, RAB27A, CHD1, STX11, UNC13D, LYST, PRF1, XIAP

Column: vaccines-10-01436.nxml--Defective_Gene
Genes (9): UNC13D, MAGT1, AP3B1, STXBP2, LYST, CD27, ITK, XIAP, STX11
